Paper: PMC13529740
Source: Rummagene, which extracts columns of genes from supplementary tables. Genes are given as human symbols even where the study used another organism, and not in the table's order.

Column: v1.xml-Table_1-Name
Genes (49): AFM AHSG APCS APOA4 APOB APOC1 APOE APOH APOL1 ATRN C1R C1S C2 C4A C5 C6 C9 CFB CFI CLU CNDP1 CST7 F12 FGA GC GPLD1 HBA1 HRG IGLL5 ITIH1 ITIH2 ITIH3 LPA LUM ORM2 PF4 PGLYRP2 PLTP PON1 PRAG1 RBP4 SAA1 SERPINA3 SERPINA4 SERPINC1 SERPIND1 SERPINF2 SERPING1 VTN

Column: v1.xml-Table_2-Name
Genes (56): A1BG AFM AHSG APCS APOA2 APOA4 APOC1 APOE APOL1 ATRN AZGP1 C1R C1S C2 C4A C4BPA C5 C6 C8A C9 CFB CFI CLU CP F12 F2 FGA GC GPLD1 GSN HBA1 HPX HRG IGLL5 ITIH1 ITIH2 ITIH3 ITIH4 KLKB1 KNG1 LPA LRG1 LUM PF4 PGLYRP2 PLTP PPBP SERPINA3 SERPINA4 SERPIND1 SERPINF1 SERPING1 THBS1 TTR VTN VWF

Column: v1.xml-Table_3-Name
Genes (56): A1BG AFM AHSG AMBP APOA2 APOA4 APOC1 APOH APOL1 APOM ATRN AZGP1 C1R C1S C2 C4A C4BPA C5 C6 C8A C9 CFH CFI CLU CNDP1 CP CST7 F2 FGA GC GPLD1 GSN HPR HPX HRG IGLL5 ITIH1 ITIH3 ITIH4 KLKB1 KNG1 LUM ORM1 PGLYRP2 PLTP PON1 PPBP PRAG1 PROS1 RBP4 SAA1 SERPINA4 SERPINA7 SERPIND1 SERPINF1 THBS1
